Source: Rummagene, which extracts columns of genes from supplementary tables. Genes are given as human symbols even where the study used another organism, and not in the table's order.

Genes (12): AKR1C3, AR, COMT, CYP17A1, CYP19A1, CYP1B1, CYP3A4, ESR1, HSD17B4, HSD3B1, KLK3, SRD5A2
Column: pone.0054627.s001.doc-0-Gene
Caption: polymorphisms in 12 genes involved in androgen and estrogen pathways were selected and genotyped (**Table S1**)  Genotyped polymorphisms and the P values of their association with time to progression, PCSM, ACM during ADT.(DOC)  Click here for additional data file

Paper: PMC3554749
